Gene lists read by software from the paper's tables and supplementary files (Rummagene). Names were converted to human gene symbols, whatever the organism studied; row order is not kept.

Genes (32): AHR, ARG1, BCL6, CCR10, CCR3, CCR8, CD19, CD1C, CD38, CD40, CD7, CD80, CD8A, CD8B, CXCR5, FOXP3, GATA3, ICOS, IL12RB2, IL17A, IRF4, IRF5, KIR3DL1, PDCD1LG2, STAT1, STAT3, STAT4, STAT5A, STAT6, TGFBR2, TLR7, XCL1
Column: ol-26-05-14066.nxml--Biomarker
Caption: microenvironment, correlations were established between EIF2AK2 expression and immune cell biomarkers. As listed in **Table III**  Correlation analysis between EIF2AK2 expression and immune cell markersPDCD1LG2CD80CD40TLR7CD7KIR3DL1XCL1CD11b (ITGAM)CD15 (FUT4)CD66b (CEACAM8)CD1CCD11c (ITGAX)CD141 (THBD)COX2 (PTGS2)INOS (NOS2)IRF5ARG1CD206 (MRC1)CD115 (CSF1R)CD19CD20 (KRT20)CD38CD8ACD8BBCL6ICOSCXCR5T-bet (TBX21)STAT1STAT4IL12RB2WSX1 (IL27RA)IFN-γ (IFNG)TNF-a (TNF)CCR3GATA3STAT5ASTAT6IRF4PU.1 (SPI1)TGFBR2IL-17AIL-21RIL-23RSTAT3AHRCCR10CCR8CD25 (IL2RA)FOXP3

Paper: PMC10561166
